Paper: PMC11218120 (part 2 of 3)
Gene lists read by software from the paper's tables and supplementary files (Rummagene). Names were converted to human gene symbols, whatever the organism studied; row order is not kept.

Column: 12967_2024_5426_MOESM1_ESM.xlsx-Sheet4-Unnamed_40
Genes (47): ACADVL, ACSL5, ADIPOR2, AOX1, ATP5PF, C5, CDK9, CLEC4A, CS, CXCL9, DDIT4, EEF1B2, EGLN3, ERCC2, FLII, G6PD, GCLC, GNAS, GNGT1, GP9, GSTM2, H2AX, HOMER2, IL6, IRF4, LIF, LMO2, LY6E, MCM3, MMP10, MSX1, MYC, NEK2, NHP2, NPC1, PACRG, PHB1, PLK3, PTPN1, SATB1, SKP2, SLC19A2, SORBS3, SSRP1, THY1, TIAM1, TNFSF10

Column: 12967_2024_5426_MOESM1_ESM.xlsx-Sheet4-Unnamed_41
Genes (47): ACAT2, ALDH9A1, BNIP3L, CCND2, CDC25B, CFB, CLDN8, DCTN1, ECH1, ELL2, FXYD1, GSG1, H2AX, HEY2, HSD17B11, HSD17B4, HSPD1, ID3, IFITM2, IL10RA, KEL, LGMN, MASP2, MCM4, MDH2, NDUFB3, PLAUR, PTPN2, RASA2, RFC3, SBNO2, SLC1A4, SLC22A12, SLC2A3, SPP1, SRGN, SRP14, STX7, TIAM1, TNF, TNFSF15, TOP2A, TSPAN13, UBE2N, WASF1, XPC, ZC2HC1C

Column: 12967_2024_5426_MOESM1_ESM.xlsx-Sheet4-Unnamed_42
Genes (46): ADCY2, AK1, AMACR, AVPR1A, BMPR2, C3, CA4, CAD, CASP4, CDK4, CHST6, CXCL12, DDAH2, DHCR24, EDAR, EVL, FGG, FHL2, FZD2, HELZ2, HEY1, IDH3B, IFNGR2, IGFBP3, IL1B, INHBA, JUNB, KDM6B, MCM6, NOG, NR4A1, NTNG1, PLA2G4A, PLK4, PNP, RANBP10, RPA2, SEC22B, SLC25A1, SLC7A5, SPMAP2, TNC, TOP2A, TPM3, TSPAN7, UAP1

Column: 12967_2024_5426_MOESM1_ESM.xlsx-Sheet4-Unnamed_43
Genes (46): ACADL, ADGRE1, ADH1C, ARID4B, BCL2, BIRC5, BMPR1A, C8A, CDC6, CDKN1B, CLDN15, CSF1, CXCL11, CYP46A1, DMD, DUSP2, ELOA, ELOVL5, F2, GLS, HDAC11, HGFAC, HSPA4L, ITGBL1, KCNMB1, MAP3K8, NFIL3, NFKB1, OGDH, PGLS, PLSCR1, PTPA, RAB31, RPL18, SCUBE1, SEC24D, SSR1, TFPI2, TLR3, TNFRSF12A, TRIAP1, TRIM10, TRIM21, TRIO, VPS45, XBP1

Column: 12967_2024_5426_MOESM1_ESM.xlsx-Sheet4-Unnamed_44
Genes (45): ADH7, ARHGEF11, BAK1, CASP4, CCNB2, CCNF, CDC34, CLU, CREBBP, CST8, CX3CL1, EDEM1, EMP1, F11, FOS, IFNGR2, IGFBP3, IL12B, IL18R1, LIF, LMAN1, LPAR1, LSP1, MYBBP1A, NDUFB8, NID2, NUDT19, PEX13, PGAM2, PGK1, PKP3, PLAU, PMAIP1, RHOB, SLA, STX16, TAF12, TENT5C, THBS3, TOB1, TRIM21, TSPO2, USP18, VAV3, ZAP70

Column: 12967_2024_5426_MOESM1_ESM.xlsx-Sheet4-Unnamed_45
Genes (45): ADAM9, AREG, CCND2, CD74, CDADC1, CHRNB1, CHST1, CROCC, CSF1, CYP26A1, CYP26B1, DCC, DDX18, DDX39A, EDC4, ERRFI1, FGF6, GRPEL1, ID2, IDH1, ITGB5, KATNB1, MCM5, MMP14, MYC, NDUFA6, NECTIN4, NELFCD, PARP14, PMEPA1, PRDX5, PRKCA, PTGS2, PTS, PTX3, RBPJ, RHOB, RRM2, STAG3, STX4, SURF1, TNF, UROS, UTP20, YKT6

Column: 12967_2024_5426_MOESM1_ESM.xlsx-Sheet4-Unnamed_46
Genes (44): APAF1, CD40, COX6B1, CRAT, CTPS1, CTSC, CXCL6, ECSIT, EIF2AK3, EPSTI1, FKBP5, FOSL1, GPC1, GPX3, GSN, HHEX, HK1, HMGB2, HSPA1L, HSPE1, INPP4B, JAM3, KIF5C, KRT4, LMNB1, MAOA, MCCC2, MGMT, MMP3, OVOL2, PEX11A, PF4, PPP1CA, PRC1, PRMT3, RPS2, S100A1, SNX2, SPEG, STK25, TAF13, TRIB3, TRIM26, XK

Column: 12967_2024_5426_MOESM1_ESM.xlsx-Sheet4-Unnamed_47
Genes (44): ACLY, ANLN, ARFGEF1, BUB1B, C1S, CAPN2, CDH11, CITED2, CXCL13, CXCL16, E2F3, ETFBKMT, FARSA, FHL1, GBE1, GFUS, GLRX, GSTM3, HAO2, HSD17B6, IDE, LDHA, MTHFD2, NDUFB5, NR4A1, PARP12, PDAP1, PDGFA, PDGFRB, PRKCE, RALB, RRP12, SERPINA6, SIAH2, SLC25A23, SNCA, SPTBN1, TAF6, TNFRSF9, TRAF2, TRIB2, TSKU, USP15, VIM

Column: 12967_2024_5426_MOESM1_ESM.xlsx-Sheet4-Unnamed_48
Genes (43): ABCB1, ACTN3, ADCY9, ALG1, ARF1, B2M, CAPG, CAVIN2, CDK5RAP2, CLTA, COXFA4, CR1, DNAJB8, EPHX2, GNMT, HSD17B7, INSL5, ISG20, ITGB4, JAG1, KIF15, LOXL1, LTBR, LYN, MAP3K6, MARK3, NDRG1, NDUFS2, NMI, PLAT, RFC3, RIGI, RUVBL2, RXRA, SDCCAG8, SELENOP, SLC23A2, SLC7A11, SRPRA, TAF9, TNFRSF12A, TSPO, WWTR1

Column: 12967_2024_5426_MOESM1_ESM.xlsx-Sheet4-Unnamed_49
Genes (44): ACTG1, ACVR2A, BCAR3, BCL3, BLVRB, BSG, CCL4, CCND2, CHEK1, CLN5, DUSP6, EZH2, FAS, FBLN5, FN1, GALK1, GFPT1, GP1BA, GTF2A2, IL13RA2, IL15, LAS1L, LTBP1, MCEE, MKNK1, NDRG1, NDUFB1, NOLC1, PCP4, PEX5, PRDX5, PRNP, RALGDS, RASA1, RASGRP1, RNF31, RNPS1, SCARB1, SMC3, SSR1, ST3GAL4, TCAP, TMPRSS3, UBAC1

Column: 12967_2024_5426_MOESM1_ESM.xlsx-Sheet4-Unnamed_50
Genes (43): ACAT2, AKT2, BCL10, CA1, CAMK4, CDK1, CFHR2, CHEK1, COL12A1, COX4I1, CTSH, EIF2S1, ERN1, GCH1, GLA, HACL1, HLA-C, IL17RA, IPCEF1, JAG1, KMT2D, KRT19, LDLR, LTB, M6PR, MUC1, MYLK, NLRC5, PEMT, PENK, PRPS1, PUS1, PXMP2, SELENOW, SERPINA3, SERPINB2, SERPINB5, THBS1, TUBGCP2, UBE2S, VPS37D, WSB1, XIAP

Column: 12967_2024_5426_MOESM1_ESM.xlsx-Sheet4-Unnamed_51
Genes (43): ABCG4, ALDH1A2, AUH, BBOX1, BDKRB1, CA2, CASP1, CCL2, CHCHD10, COX7C, CXCL10, DGKA, ELN, ESPL1, FKBP14, FNTA, GOT1, GPD2, HSPE1, IFNGR1, IRF1, IRF4, ITGAV, KAZN, LGMN, LPIN1, MAOA, MYL3, NME1, NMI, NR1I2, NSD2, OLR1, PTEN, PYGM, RANBP1, RBPMS, SGMS1, SMC4, SQSTM1, TIMP1, TMEM8B, WFS1

Column: 12967_2024_5426_MOESM1_ESM.xlsx-Sheet4-Unnamed_52
Genes (43): AK2, ARHGDIA, B4GALT1, BSG, CACNA1A, CCR5, CDH11, CFH, CST7, CTNNB1, CYFIP2, FADS2, FBXO6, HDAC1, HMGB3, HPGD, HRH1, IDO1, IL9R, KYNU, LAMA3, MAP1S, MAPT, MCM5, MDH1, MKI67, MYH7, NR0B2, PDK1, PYGM, RCAN1, RNMT, RXRB, SLC27A2, SLC29A2, SPARC, STC1, TRIM14, TSPO, UQCRFS1, USO1, ZBTB17, ZC3H14

Column: 12967_2024_5426_MOESM1_ESM.xlsx-Sheet4-Unnamed_53
Genes (43): ALDH1A3, ALDH9A1, APOE, ARHGAP27, BRDT, CD40LG, CDC20, CNBP, COIL, COMP, DBF4, DCTPP1, DHPS, DUSP2, ERCC2, F3, FH, FKBP4, FN1, FOXO3, GPX8, GRK2, IARS1, IRF1, KLF4, LDB3, MAK, PDLIM3, PSMB10, PSMC2, RGN, RGS4, RSU1, SDHC, SLC35A3, STAM2, TDRD7, TFRC, TSG101, UBE2D3, WIPI1, WLS, ZNF292

Column: 12967_2024_5426_MOESM1_ESM.xlsx-Sheet4-Unnamed_54
Genes (43): AMMECR1, APOA1, ATP6V1F, BST2, BTG1, C8B, CD36, COL5A2, COX6A2, CXCL11, CXCL12, DHX58, DNM1L, DOCK4, EHD1, FGF17, GALK1, HLA-DOA, HMGCS2, HSPB1, ICAM1, IP6K2, KLF1, LTBP2, MSH2, PHKG2, PLK1, PNRC1, POLE4, PPIF, PRDX1, PTGFR, RBBP8, SERPINE1, SPDEF, SPOCK1, SUPV3L1, TACC3, TLR7, TNFRSF12A, UBE2E1, UQCR10, YIF1A

Column: 12967_2024_5426_MOESM1_ESM.xlsx-Sheet4-Unnamed_55
Genes (42): ADA, ADD1, ALAD, ANTXR2, BMP1, CA2, CCL2, CDC27, CDKN1C, CLDN18, COX7A2, DDIT3, DHRS3, EGFR, FABP3, GJB3, GLMN, GSR, IER2, IKZF4, ITGB7, KCNN1, KIF2C, LAMP2, LMAN1, MCM2, MYC, OPTN, PARP9, PLIN2, PTGIR, PTPN21, RHOA, SAC3D1, SATB1, SERP1, SLC6A12, SORD, STAT2, TANK, TMPRSS3, VPS37B

Column: 12967_2024_5426_MOESM1_ESM.xlsx-Sheet4-Unnamed_56
Genes (41): ANGPTL4, AP3S1, C9, CD55, CDKN2C, CSRP2, DIO1, DKC1, DLGAP5, GBP4, GCH1, GPD1, GSTK1, GTF2F1, GUCY1A1, HLA-F, HMOX1, IL32, IL6, IMP4, INCENP, IRAK4, KAT2B, KRT8, MAL2, MYL7, NT5C3A, PNPT1, PRKAR2B, PRLR, PSMB9, RARA, REL, RPL39L, SAMHD1, SELENOP, SUCLG1, TIMP2, TNFSF9, TRIB3, YIPF6

Column: 12967_2024_5426_MOESM1_ESM.xlsx-Sheet4-Unnamed_57
Genes (41): ABCG4, ACO2, APOBEC3G, ARFIP1, ARHGAP5, AURKB, BTG2, CALCRL, CD9, CDKN1B, CFLAR, CITED2, CREG1, CSF2, DHRS7, EIF4EBP1, GJA1, GRWD1, HERC6, HLA-E, IFI44L, IL17RB, ITGB5, KLK8, LAMA3, LEPR, LIFR, NARF, NDUFS6, NFIL3, PROS1, RFC4, RGS16, SLC1A4, SLC25A4, SLC2A5, SNAPC4, TIAM1, TRIM25, TSC1, VLDLR

Column: 12967_2024_5426_MOESM1_ESM.xlsx-Sheet4-Unnamed_58
Genes (42): AAAS, ALDH8A1, ANP32E, APOD, APOM, BCKDHB, CBFA2T3, CBL, CBR1, CD2, CDC25A, CDK2, CHRNA1, CLU, CMPK2, CSF3, DUT, EIF4A1, FAH, FANCC, FCN1, FOS, GCLM, GSN, HMGCS1, JMJD6, LAMC2, NDUFA7, PAPSS2, PCSK4, PLOD2, PLPP1, PPARG, PRDX1, PRKAB1, PROP1, PSME1, RIPK2, SPP1, TIMP1, TIMP3, UNG

Column: 12967_2024_5426_MOESM1_ESM.xlsx-Sheet4-Unnamed_59
Genes (41): ACLY, ALDH2, AURKA, BMP2, CCL5, CD9, DMAC2L, EIF2S1, EXT1, F2RL2, FBXO7, FH, GLDC, GOT1, GPR132, GRHPR, GZMK, IDI1, IL13, LEF1, LGALS7, MPHOSPH10, NASP, NET1, NFKBIE, NR3C2, NRAP, PLAAT3, POLR1H, PSMA4, QSOX1, SAMD9L, SFN, SSPN, STEAP4, STOM, TFF3, TOR1AIP2, TRIP13, TSPAN8, WARS1

Column: 12967_2024_5426_MOESM1_ESM.xlsx-Sheet4-Unnamed_60
Genes (41): ABCA6, ACOT2, BMPR1B, CASP1, CD9, CMKLR1, COL3A1, CTNNA1, CXCL3, DST, EPSTI1, F3, FAS, GUCY1A1, H1-0, H2AX, HRAS, HSD11B1, IFNGR1, IL4R, LRPPRC, ME2, MLLT10, NDUFV2, NR4A3, PDGFB, PRKCB, RFC4, RPS3, RTP4, SERPINE1, SLC29A2, SLC7A5, SOCS1, STAG1, STX5, TATDN2, TGFBRAP1, TIMP3, TPI1, UGCG

Column: 12967_2024_5426_MOESM1_ESM.xlsx-Sheet4-Unnamed_61
Genes (41): AMPH, CCND1, CD99, CFH, CLU, ELOVL6, FASLG, G0S2, GINS2, GNA14, GPX1, HEBP1, HMMR, ITPA, KCNH1, MVP, NAT1, NFKBIZ, NLRP3, NOS1, OXA1L, PDK2, PDK3, PHLDA1, PLK2, PTPN2, RABGAP1, RETSAT, SCRN1, SERPINA5, SLC35B1, SLC5A6, SNRPG, SPAG4, SRP19, STARD4, TGFB1, TMEM176B, UBA7, VCAM1, XPOT

Column: 12967_2024_5426_MOESM1_ESM.xlsx-Sheet4-Unnamed_62
Genes (41): ABCC8, ADGRA2, ANKZF1, ART3, ASNS, BCL10, CASP1, CASP10, CCN1, CCND3, CTNNB1, CYB5R1, DCC, E2F8, EIF4E, FADS1, FBXO5, FLNB, FSCN1, GJA5, HBD, IER5, IL15RA, IL4R, IMPA2, JAGN1, KARS1, LSM4, MAP3K8, MDH2, MIOS, NDUFC1, P4HA2, PARP14, PHB2, POM121, PREP, PSME2, SEC31A, SLC22A5, TLR6

Column: 12967_2024_5426_MOESM1_ESM.xlsx-Sheet4-Unnamed_63
Genes (41): ADORA2B, ARAP3, B2M, BRCA1, BRF2, CA2, CCNB2, CHAC1, CITED2, CLN6, CLTC, COL16A1, DHCR7, EDIL3, EPHX2, GAPDHS, HSP90AA1, IGF2R, IQGAP2, ITGA4, LAPTM5, LRP1, LTA4H, MXD1, MYF6, NUDT4, PECR, PF4, POLQ, PSMD14, RCHY1, RRAD, SNCB, SSB, TMEM97, TNFAIP2, TNFSF9, UGP2, UQCR11, VAMP7, WFS1

Column: 12967_2024_5426_MOESM1_ESM.xlsx-Sheet4-Unnamed_64
Genes (41): ALDOB, BCKDHB, CALD1, CAT, CD37, CD38, CDC25B, COL1A2, COL2A1, CSF2, CTSD, EIF4H, ENO2, EZH2, FBXO9, FGD4, GCH1, GEM, GNAI2, GP9, IDH3G, IFITM2, LPIN2, MYBL2, MYH2, MYOF, NDUFA5, NIBAN1, NPHP1, PCNA, PEX12, POLE3, PSMA4, PTGES, RAB4A, RFC5, SCAMP3, STC2, TGFB2, TRIM5, TSC2

Column: 12967_2024_5426_MOESM1_ESM.xlsx-Sheet4-Unnamed_65
Genes (40): ABR, ACSL4, AIFM3, AP2B1, C1S, CAB39L, CAT, CD79A, CDH1, CLGN, CS, DUSP14, FAH, FGF22, GADD45A, GOT2, GPX3, IL6, INSIG1, JUN, MAGEE1, MAPK12, OLR1, PDIA5, PDK3, PLSCR1, POLD1, PPA1, RAD21, RAD23A, RPS27L, S100A9, SAC3D1, SLC26A2, SRSF3, STC2, TGFBI, UGT2B17, UROS, WWC1

Column: 12967_2024_5426_MOESM1_ESM.xlsx-Sheet4-Unnamed_66
Genes (39): ATP6V1G1, CCN5, CCT4, CD38, CIDEA, CLP1, CPAP, CTSK, CTSZ, CXCL10, CYP2S1, ELMOD3, EMP2, ERRFI1, EXT2, FBLN1, FYN, GNMT, HPRT1, IDH2, INHBB, LAP3, MAST2, NABP1, NPY4R, PALS1, PGAM2, PLAUR, PPP1CA, PTGER2, RAB22A, RACGAP1, RB1, SMS, SOCS1, STMN1, WAS, YKT6, YWHAH

Column: 12967_2024_5426_MOESM1_ESM.xlsx-Sheet4-Unnamed_67
Genes (41): ABCA9, ABCC5, ACAA1, ACVRL1, AP3B1, ATP5PB, AURKA, BRPF3, CASP1, CKS1B, CSF3R, DLK2, DUSP3, ELANE, ENO3, GDA, ITGAE, JUP, LAMP3, LDHA, LSM1, MTOR, MYC, MYOG, NCK1, NME4, ORM1, OVOL2, PLK2, PPP1R15A, PPP3R1, RAP1GAP, SEMA3B, SGCB, SLC25A13, SUV39H1, TFDP1, TMCC2, WDR37, ZMIZ1, ZNF639

Column: 12967_2024_5426_MOESM1_ESM.xlsx-Sheet4-Unnamed_68
Genes (41): ACSL5, ACTN2, BHLHE40, BLVRA, CASP9, CDKN3, CENPF, CLCN2, CRYZ, DLG5, ECM1, EIF2S2, FBP1, GBP4, GNAI1, HCCS, HGF, HMGCR, HMMR, HSP90B1, ICAM1, IL1B, ITPK1, KPNA2, MUC1, MYC, MYH4, PIM1, PLAT, PNRC1, POLH, PRIM1, PRIM2, RETSAT, SDAD1, SGK1, SOD2, SPI1, TPD52, WNT16, ZMIZ1

Column: 12967_2024_5426_MOESM1_ESM.xlsx-Sheet4-Unnamed_69
Genes (41): ABCA2, AEBP1, AGO2, APOC1, ATP6V1H, CDA, CDK4, CLU, E2F1, EGR2, EIF4A2, ESRRA, GAPDH, GATA1, GYPC, HADHB, HMOX1, IL4, INSIG1, KIF20B, LAMA2, LONP2, MAP3K7, MAPKAPK2, MERTK, MSH2, NCOA7, PDK3, PMP22, RAB40C, RBP4, RDH16, RELA, SLC35B2, SLC6A14, SOX3, TMEM164, TNFRSF21, VPS28, WARS1, ZNRF4

Column: 12967_2024_5426_MOESM1_ESM.xlsx-Sheet4-Unnamed_70
Genes (41): AGFG1, ARL3, ATF3, ATP5PD, ATXN2, CDKN3, CDON, CHAF1A, CHPT1, CRIP2, CXCR4, DHCR24, DHFR, EIF4E, ERCC5, FDPS, FSTL3, GBF1, GCKR, HBEGF, HIBCH, HPGD, IL15, INMT, ITGB1BP2, LAYN, LY96, MT3, PGF, PIK3R5, PSME1, RBM38, SNRPD3, SOCS3, SOD2, STAT2, TMEM140, TNFAIP6, TNFRSF21, TSG101, WASF2

Column: 12967_2024_5426_MOESM1_ESM.xlsx-Sheet4-Unnamed_71
Genes (41): ABCA8, ALB, ANKH, ATAD2, CASP7, CD74, CDA, CDH13, CTSS, DHCR7, FLT4, GAPDHS, GPC4, GRB2, IARS1, IL7R, ISG20, KLK10, KLK8, KRT18, LGALS3, MED13L, MEF2C, MYH10, NFIL3, NOLC1, NT5E, PDHA1, PFN1, PIK3R3, PPP1R2, PRDX2, PSMD1, SLA, SLC12A3, SLC2A6, SNAP91, SUCLG1, TPM2, UGDH, USP11

Column: 12967_2024_5426_MOESM1_ESM.xlsx-Sheet4-Unnamed_72
Genes (41): ALCAM, CAV2, CD47, CENPE, CHST2, CNN2, DDIT3, DDX10, ECD, EGFR, ELOVL5, FADS1, FLT3LG, GMPR, GNAI3, GSPT1, GSTZ1, IL18, IMMT, INHBA, IRF1, IRF2, LUM, MTHFD1, NDUFA8, NOS1, NOTCH2, PFKM, PRSS36, PSMG1, PTGER4, RACK1, RHOB, RNF123, RPA1, SEMA3B, SERPINC1, SPON1, STAT5A, TAF1C, YBX2

Column: 12967_2024_5426_MOESM1_ESM.xlsx-Sheet4-Unnamed_73
Genes (41): ADH7, ANXA1, ATP1A1, BMP2, BUB3, CCND2, CHFR, CKM, CNN3, CYTH2, DAB2, DIO1, DLD, DNTT, DUSP5, FABP5, GABBR1, GEMIN4, GNE, GOT2, IDH3B, ITGA7, KRT18, LMNA, MINPP1, PFN1, PLA2G12A, PRF1, PSMA3, RAPGEFL1, RET, SRF, STMN1, STS, SYNJ2, TAOK2, TARBP2, TGFB1, TMEM45A, TRIM14, UCHL5

Column: 12967_2024_5426_MOESM1_ESM.xlsx-Sheet4-Unnamed_74
Genes (41): AMIGO2, B4GALT2, BCAN, BNIP3, CD82, CPB1, CSF2, DHRS1, EMP3, FCGR1A, FUCA1, GADD45B, GZMB, IGFBP7, IL12RB1, ITIH1, JAK2, MAPK10, MDH1, MID1, MRAP, OPA1, PABPC4, PDLIM3, PLEK2, POLH, PROCR, RXRA, S100A11, SERPINB2, SLC16A1, SLC38A2, SMAD7, SMARCC1, SMC1A, TARS1, TIPIN, TNP2, TNS1, TRAF1, YKT6

Column: 12967_2024_5426_MOESM1_ESM.xlsx-Sheet4-Unnamed_75
Genes (41): ALDH18A1, ATF3, BASP1, CACNA1H, CALR, CCT5, CDK2, CETN2, CPEB2, CRAT, CTSE, EPCAM, EZH2, FDXR, FUT8, H2AC25, HMGCS1, IGF2, IL2RA, IL7, ILF3, INSIG1, ITGB1BP1, KLC1, LCLAT1, LCP2, MAGIX, MAP1B, MARCHF1, MDK, NFIL3, PLIN2, PRSS23, RNF4, SLC25A11, SLC26A2, TJP3, TK1, TNFSF9, VNN1, ZW10

Column: 12967_2024_5426_MOESM1_ESM.xlsx-Sheet4-Unnamed_76
Genes (40): ARHGDIG, ARID5B, ATP5ME, CAV1, CDC7, CDCA8, CNDP2, CYC1, DDIT4, DMTN, DNAJA1, ETFDH, FBN1, GALC, GSN, HBZ, IFI30, IFNB1, IL3RA, INPPL1, ITGA5, MARK4, MIOX, NMUR1, NR1H4, POLD1, PRPS2, PTPN11, SERPINE1, SIAH1, SLC22A5, SLC26A2, SOCS1, SOCS3, SQLE, TENT4A, THEM4, TP63, TTR, ZEB1

Column: 12967_2024_5426_MOESM1_ESM.xlsx-Sheet4-Unnamed_77
Genes (40): ACP1, ADAM10, ALDH2, AMPD3, ARL4A, ARL8A, CACNG1, CALML5, CANT1, CASP5, CD36, CDC14B, CDKN2A, CLDN6, CYFIP1, ESPL1, FCMR, HDGF, HSPA4L, HSPA9, IGFBP5, IL12RB1, IL2RB, INCENP, IRF2, ITPK1, JAK2, KLF1, MGP, MST1, PDHB, PTEN, RETSAT, RIT1, SLC25A19, SLC6A6, SNAP25, SULT1A1, TRIB1, VCAN

Column: 12967_2024_5426_MOESM1_ESM.xlsx-Sheet4-Unnamed_78
Genes (39): ACE, ARPC2, ATP5MF, BCL2, CCR1, CDK7, CEP57, CHKA, CKS1B, CSF1, DYRK1A, ECI2, EPHX1, F3, FETUB, GPC3, HLA-DMA, IFI30, IRF1, KRT1, MKNK2, NCAPD2, PCP4, PDE4B, PPFIA4, PRPF31, RAB5A, RNF11, SEC11A, SLC12A2, SLC29A1, SMAD7, STAT4, SULT2B1, TIPARP, TLR1, TNFAIP8, VEGFA, XPO7

Column: 12967_2024_5426_MOESM1_ESM.xlsx-Sheet4-Unnamed_79
Genes (40): ABHD4, ALDOA, B3GALT6, BCAR3, BRAF, CCT2, CD7, CNTFR, CPQ, CROT, CXCL1, CYP1A1, CYP51A1, DGCR8, EIF4A3, EXO1, FGL2, GOLGA4, IL15, KLF7, LPAR1, MB, MKRN1, MTHFR, NDST1, NDUFB7, NEK7, PAPSS2, PARP12, PPP2R1B, PRRX1, RANBP1, RELA, RXRG, SDHD, SNX24, SOD1, SRC, UXT, XRCC5

Column: 12967_2024_5426_MOESM1_ESM.xlsx-Sheet4-Unnamed_80
Genes (40): ABCB11, ACSL5, ALDH1A1, ARHGAP4, ATP6V1F, BIRC2, C3AR1, CAB39L, CDK5R1, CNP, CTSE, FGL2, GAD1, GPD1L, H2AJ, H2AZ1, HLA-DOB, HSPA5, IDH2, IRAK2, IRS2, KARS1, LCK, MRE11, NAB2, PBX2, PLA2G2A, POP4, PRNP, PTK2, RAD51, SEC24D, SMOX, SPHK1, SPOP, SULT1A1, TFAP2C, TNFAIP6, VDAC3, WNT5A

Column: 12967_2024_5426_MOESM1_ESM.xlsx-Sheet4-Unnamed_81
Genes (40): ACTN1, AKR1C2, AP1G1, ARPC3, ATOX1, CD8A, CDC42EP4, CDO1, CXCL6, CXCL9, DDT, DEK, EEF1AKMT1, EEIG1, ENO1, ENO2, ERO1A, F3, HSDL2, ITGB3, KIF4A, MAPK14, ME1, MTX2, MYOT, PEX11G, POMC, RIPK2, SAP30, SCHIP1, SDC1, SURF1, TENT5A, TFDP1, TFDP2, TRAF1, TRAF4, TRIM26, TTC39A, UGT2B17

Column: 12967_2024_5426_MOESM1_ESM.xlsx-Sheet4-Unnamed_82
Genes (40): ADORA2B, ALDOA, BCL2, CADM1, CAPN5, CCND1, CD44, CEBPG, CELSR2, CTSF, EIF4G2, ERBB2, GAA, GJA1, HMGCS1, HMOX1, ICAM1, IDI1, IFT88, IL4R, LITAF, LMNB1, MAP4K2, MAPK1, MEF2D, MMP14, MXI1, PIK3CA, PITX2, PLOD2, PNP, PUS1, RPS6KA3, SASS6, SDHB, SLCO1A2, TKFC, TLR8, VCAM1, VDAC3

Column: 12967_2024_5426_MOESM1_ESM.xlsx-Sheet4-Unnamed_83
Genes (40): ADA, ALDH1A1, BAG3, CCL4, CD151, CD274, CMTR1, CSRP1, CYB5B, GOSR2, GRK5, HBB, ID2, IER3, IER5, IGF1, IL7, ITGAV, KIF22, KLK7, KPNB1, LATS1, LSR, MDH1, NCK1, NPTXR, P2RX7, PCOLCE, PRSS23, PTEN, SDC4, SDHC, SERPINA6, SMTN, TKTL1, TMPRSS6, TNFAIP6, TSC22D1, UGP2, XPOT

Column: 12967_2024_5426_MOESM1_ESM.xlsx-Sheet4-Unnamed_84
Genes (40): ATP5MC2, BCL2L10, CACNA2D2, CALB2, CD1D, CD44, CD47, CDKN1A, CIITA, CLN8, CPM, CXCL11, DUSP1, EIF2S3, GREM1, GZMB, IL2RG, JPT1, KDELR3, KLKB1, MIF, MOSPD1, NCS1, NEK2, NME3, OLFM1, OPHN1, PDLIM5, RPS6KA3, SHMT2, SLC11A2, SLC27A1, SRM, SSR3, STBD1, SULT1B1, TAX1BP3, THNSL2, TMEM100, UNG

Column: 12967_2024_5426_MOESM1_ESM.xlsx-Sheet4-Unnamed_85
Genes (40): BCKDHA, CA2, CCL7, CD2, CEBPB, CHRNG, CNP, CNTN1, CSF1, DCPS, GAA, GABARAPL1, GCDH, GTF3C5, IER3, IMMT, INHBA, ITGB1, LBR, LPAR6, MSRB2, NAMPT, NANP, NR1I2, PFN1, PLAUR, RAPGEFL1, RCE1, RDH11, SELL, SLC25A37, SMC1A, STAM, STAM2, TMEM50A, TSC22D1, TXNRD1, UBA2, VLDLR, WASL

Column: 12967_2024_5426_MOESM1_ESM.xlsx-Sheet4-Unnamed_86
Genes (40): ABCA1, ADAMTS1, AMACR, ASB13, ASCL1, C3, CALM1, CAV1, CCNE1, CNOT2, COL5A3, CTBP1, FASLG, G6PD, GADD45G, GC, GCH1, GPD2, GRINA, H1-6, HUS1, IL11, KPNB1, LTB, MAP3K11, MDH2, MOV10, NR4A2, NT5C, P2RY2, PKLR, PLAU, RGS16, SELP, SLC30A1, TFPI2, TMBIM6, TPD52L1, TSPAN4, ZNF292

Column: 12967_2024_5426_MOESM1_ESM.xlsx-Sheet4-Unnamed_87
Genes (40): ABCA1, ABCA4, ABCB6, ACOX2, AK1, ALDH3A1, BID, CASP8, CBX8, CD36, CD40LG, CDCA3, COL11A1, DOCK9, GMCL1, GPR18, HRAS, HSD11B2, HSPB2, HYCC2, IGFBP1, IL17RB, KIF20B, LEP, MMP2, MMP3, MYC, NCOA4, NHERF1, NOD1, PSMA7, RHOB, SHC1, SLC25A3, SNAP23, SOS1, STAB1, STC2, TIPARP, VCAN

Column: 12967_2024_5426_MOESM1_ESM.xlsx-Sheet4-Unnamed_88
Genes (39): ABCA3, ABL1, ADCY6, AKAP12, ASF1B, ATP6V1D, CD36, CDC42BPA, CDH8, CES1, CISH, DAPP1, FFAR2, FPR1, GTF2H1, HTRA1, IL2RA, KRT13, KYNU, MEP1A, MTNR1A, PLAUR, POLG2, PTH1R, RAB1A, SCN1B, SGCA, SLC22A5, SLC35B2, SLC6A8, SOD1, SPCS3, TNFRSF9, TOP1, TPST1, TRA2B, TTR, TXNIP, VDAC2

Column: 12967_2024_5426_MOESM1_ESM.xlsx-Sheet4-Unnamed_89
Genes (38): ATP1A3, BDKRB2, CAVIN3, CDK13, COX5A, EBP, ELOVL6, ERCC3, FGF2, FRK, GLA, GP1BA, GP2, H2AX, HCLS1, HELZ2, IL6ST, NLRP3, ODC1, PDHB, PDS5B, PGM2, POLA2, PROK2, PTBP2, RASGRP1, RFC4, SCD, SGK1, SHMT2, SLC23A1, SLC25A28, TAP1, TFRC, TIAM1, UBE2D3, VDAC2, ZFP36L1

Column: 12967_2024_5426_MOESM1_ESM.xlsx-Sheet4-Unnamed_90
Genes (39): ACADM, APOA1, APRT, ATP6V1B1, ATXN1, CAB39, CCN5, CCND3, CD207, COX7A1, DBF4, DHRS2, EPB41L2, GNAI3, GYS1, HYAL2, IGF1R, KIF1B, LTC4S, NAP1L2, NUDT12, PA2G4, PLAT, PNO1, PSME2, PTGES, PTK2B, RCL1, SDC1, SELL, SFMBT1, SLC1A4, SNTB1, SRSF1, TDO2, TIMELESS, TMEM176B, TNIP1, USP14

Column: 12967_2024_5426_MOESM1_ESM.xlsx-Sheet4-Unnamed_91
Genes (39): ABCA1, ADORA2B, AKAP12, AP2M1, AQP3, CCR8, CDK6, COL4A2, COX7A2L, EIF3A, ERCC8, FASN, FOSB, GADD45A, GSTT2, HELLS, IFNGR1, ITSN1, LARGE1, LCP2, MYL9, NAMPT, PCBP1, PERP, PIK3R3, PRKAR2A, PTCH1, RPS14, SERPINA1, SERPING1, SPARCL1, STIL, STX12, SULT2B1, TACR1, TKTL1, TOP1, TRAFD1, WRAP73

Column: 12967_2024_5426_MOESM1_ESM.xlsx-Sheet4-Unnamed_92
Genes (39): ABL1, ACTR3, ADRM1, APP, BATF2, BHLHE40, CCL5, CD63, CRABP2, ENO3, EPOR, FOSL2, GP1BA, HNRNPA1, IMPDH2, KCNK15, MAP3K7, MEST, MGAT1, NBN, NOCT, NPM1, OPN3, PAOX, PLAT, PLG, PLXNB2, RAP2B, RMDN3, SHROOM1, SIT1, SLC7A1, SPEG, TF, TGFA, TIMM17A, TTK, UBE2S, ZBTB16

Column: 12967_2024_5426_MOESM1_ESM.xlsx-Sheet4-Unnamed_93
Genes (39): ADRA1B, ATP6V1E1, BRCA1, CCNA2, CD81, CDKN1A, CHST2, CNOT6, COL3A1, COQ8A, CRABP1, CTF1, DMC1, DTYMK, H1-0, HMOX1, IFNAR2, KIF2A, KRT13, LDLR, LRRC15, MTCH2, NCK2, NKX2-5, PEF1, PNRC1, POLB, PRKAG1, PRKDC, PRKN, PSME1, RIPK2, RNF31, S100A4, SCG3, SLC67A1, TGIF2, TNRC6B, TOM1L1

Column: 12967_2024_5426_MOESM1_ESM.xlsx-Sheet4-Unnamed_94
Genes (39): ACSL6, ANO1, CCRL2, CDC27, CKS1B, COL15A1, CPA2, CSNK2B, CYBB, DIO2, DLGAP5, FOXC1, GNB4, GNG12, HDAC9, HSD17B14, HSPB8, ID2, KCNMA1, MAFF, NCAPH, NDUFA3, PHKA2, PLXNB2, PPARA, PPAT, PPIA, RAN, ROCK1, RRAGD, SDCBP, SLC2A3, SOD2, SOWAHC, SPINT2, SSPN, SYK, TNFRSF11B, TOP2A

Column: 12967_2024_5426_MOESM1_ESM.xlsx-Sheet4-Unnamed_95
Genes (39): ALDH3A1, ARFGAP3, BARD1, BCR, CADM2, CARTPT, CD59, CD69, EIF3J, ELF3, EMP1, FURIN, GAPVD1, HEXIM1, IL36R, KCNH2, LCK, MEFV, NCAPH2, NUB1, PEBP1, PRKAA2, PSAT1, PSEN1, RBP1, SCGB1A1, SF3A3, SIRT2, SLC1A5, SLC25A6, STMN1, SYNE1, TIMP1, TRIM25, UBE2D3, UGDH, USP1, VAPA, ZFP36

Column: 12967_2024_5426_MOESM1_ESM.xlsx-Sheet4-Unnamed_96
Genes (39): ACTA2, AGRN, ALOX15B, ATF1, ATF5, BPHL, CCNA1, CCND1, CDKN1C, CHRM4, CLIC3, CMPK1, COMP, CXCL10, DAD1, DCN, EGFR, EIF4G1, ELOVL5, ERCC1, GALE, GSR, HBEGF, IDH3G, IGF1R, IL7R, LAP3, MGST3, MRPL23, OGFR, OLR1, ORC2, PROCR, RAB9A, RANBP9, REEP1, SLC23A2, SPAG5, TRAT1

Column: 12967_2024_5426_MOESM1_ESM.xlsx-Sheet4-Unnamed_97
Genes (39): ABHD6, ACADVL, ATG10, ATXN1, CACYBP, CAPN3, CCL22, CDC45, CELF2, CTSC, CX3CL1, DLG4, EDN2, EFEMP2, EFNA1, EPB41L2, HTR7, HTRA1, KLK11, MET, MVB12A, MYO1C, ODC1, PEX11A, POLD3, PREP, PSEN2, PSMA2, PSMA3, REEP6, SCARF1, SLC2A1, SLC30A10, SLC38A3, SPHK1, TOPBP1, UPF3B, XRCC6, YWHAZ

Column: 12967_2024_5426_MOESM1_ESM.xlsx-Sheet4-Unnamed_98
Genes (38): APBB1, CA6, CAT, CXCL2, DUT, EBI3, EDEM1, ELF1, ETFA, GCLM, GUK1, IDS, IL1R2, KLK8, LCT, MAFF, MATN2, MSRB1, MTA1, MYH10, MYL12A, NDUFA5, NOL8, ODC1, PABPC1, PHLDA2, PIN1, PLAC1, PODXL, RNF213, SCG5, SEPTIN9, SIRT2, SLC30A5, SOD2, SYNCRIP, XDH, YRDC

Column: 12967_2024_5426_MOESM1_ESM.xlsx-Sheet4-Unnamed_99
Genes (37): ABHD2, ATP6V1D, BCAM, BMF, CDKN1A, CYP39A1, DEF6, DLD, DMP1, EFEMP1, FABP6, FYB1, FZD4, HDAC2, HDAC9, IRS2, KATNA1, KLF4, KLHDC3, LRP1, LTA4H, MTREX, NEDD4, NEFH, NFKBIA, PCOLCE2, PELI1, PFKFB3, PPARD, SGCD, SYT11, TACC3, TIMM9, TNFRSF1A, TP53, UBE2I, XPO1

Column: 12967_2024_5426_MOESM1_ESM.xlsx-Sheet4-Unnamed_100
Genes (37): ABCB9, ADRM1, BAG1, CCL5, CDSN, CFB, DRAM2, ELOVL5, EREG, HBZ, HCCS, IDH3A, IL1B, KCNQ2, KIF18B, KIF5B, LAMC1, LCK, LSM2, MAP7, PEG3, PF4, POLR3K, PRPF3, PTPN21, RORA, RXRG, SCARB1, SERPINE2, SFPQ, SORBS1, SP1, SRI, TES, TTC39B, TUBD1, ZFPM2

Column: 12967_2024_5426_MOESM1_ESM.xlsx-Sheet4-Unnamed_101
Genes (37): ACKR1, AKT1, ANXA4, AR, B4GALT1, BUB1, CACNA1B, CD86, CDC25B, CELSR1, CPQ, CYP4F2, DCP1A, DCXR, DNAJB1, DUSP1, EPHX1, GPC1, JAG2, KRT18, LYN, MAPK13, MGST3, PHF3, RPS6KA3, SEC61A1, SEMA3B, SLC30A3, SLC7A2, TIMM8B, TIMP1, TM7SF2, TMPO, TPX2, VBP1, VIPR1, YRDC

Column: 12967_2024_5426_MOESM1_ESM.xlsx-Sheet4-Unnamed_102
Genes (37): ABI3BP, ACTN2, AP2S1, ATP1B3, ATP6AP1, BATF, BMP6, CCL17, CCND1, CCP110, CHST2, DLST, EFNA3, FGF2, IFIT1, IFNGR2, KIF3C, MIF, MMP15, MYL12B, NGF, PA2G4, PLAAT3, PML, POLA2, PSMA3, PSMA6, PSMD9, RETSAT, RPS19, SCAF8, SEMA3C, SEPTIN4, SRSF1, TGFB2, TNNT2, TXNIP

Column: 12967_2024_5426_MOESM1_ESM.xlsx-Sheet4-Unnamed_103
Genes (36): BRCA2, CNBP, CXCR4, CYFIP2, DRAM1, FEN1, FKBP1B, FMO1, FUCA1, GINS3, HLA-DQA1, IMP3, ISCA1, ITGB2, ITIH3, JAK2, LHX9, LIF, P4HA1, PGS1, PPP1R3C, PSMC3, RABIF, RAC2, RELA, RETN, SERPINA6, SFN, SHROOM2, SIRT6, SLC7A5, SQSTM1, TIMM13, TLR3, VAV2, VPS4B

Column: 12967_2024_5426_MOESM1_ESM.xlsx-Sheet4-Unnamed_104
Genes (36): ABCA3, ACACA, AK4, AOC3, APLNR, APOC1, BTG3, CDK2, CEL, CFB, CTCF, DPYSL4, EGF, FBN1, GCH1, GPR65, HRG, KDELR3, KRT1, LIPE, MPPED2, NOLC1, NPY5R, PDZK1IP1, PIAS3, PINK1, RPL18, SLIT3, SPCS1, STOM, TEAD4, TST, TUBGCP6, UQCRQ, WEE1, ZNF707

Column: 12967_2024_5426_MOESM1_ESM.xlsx-Sheet4-Unnamed_105
Genes (36): ABCB7, ACVR2A, BTC, C8G, CASQ1, CEBPA, DNAJA4, DSC1, EFHC1, ESR2, ESYT1, GADD45B, GCLC, H4C3, KDELR3, KNL1, LAMA1, MSH5, NUDT9, OSMR, PNP, PRKCD, RARA, SIGMAR1, SLBP, SLC1A4, SLC1A5, SMAD2, SPTAN1, SULT2B1, TALDO1, TARDBP, TIAM1, TSN, UROD, WARS1

Column: 12967_2024_5426_MOESM1_ESM.xlsx-Sheet4-Unnamed_106
Genes (35): APOC2, CCL7, CCNA1, CD14, CD34, CDK1, CHEK2, CLDN7, CPT1A, DPYSL4, DTNA, ESR1, GCH1, GHITM, ICAM4, IDH2, IFNGR2, IGF2R, IL10RA, ITGAM, KIF13B, KLF5, KMT5A, KYNU, NOLC1, NRP1, PAK4, PALLD, PDE6G, PMEPA1, PPP1R15A, TEX15, TOMM40, VDAC1, VEGFA

Column: 12967_2024_5426_MOESM1_ESM.xlsx-Sheet4-Unnamed_107
Genes (34): ADORA2B, ARFIP2, ATP5MG, BTG2, CCR2, CD69, CKAP4, CLPS, COL8A2, DGKH, DNAJC15, G0S2, GSPT1, ICAM4, IDI1, KMT5A, MOCOS, MRPS31, MXD1, MYOF, PDLIM7, PMM1, PSEN1, PTPN6, PTPRR, SERPINB2, SHE, SKIC3, SLC38A1, SLC6A6, SPC25, STIL, TYMS, VLDLR

Column: 12967_2024_5426_MOESM1_ESM.xlsx-Sheet4-Unnamed_108
Genes (34): ADD1, AK1, BARD1, BCAP31, BTG1, CCL20, CCN1, CCR4, CD44, CEBPG, CH25H, ENTPD7, EREG, FBN2, GADD45A, GPR183, HNRNPA2B1, HS3ST1, KNTC1, LTF, MICB, MSN, PARP2, PEA15, PHB2, PPIA, RAPGEF3, RBBP8, SPPL2A, TDO2, TRA2B, TRAFD1, TUBB2A, UBE2L6

Column: 12967_2024_5426_MOESM1_ESM.xlsx-Sheet4-Unnamed_109
Genes (34): ABCA5, ADD3, AGL, ARG1, ATP2B1, CAVIN1, CD44, CLSTN3, CPN1, DAB2, DCTPP1, DDB1, DECR1, DNAJC3, ETF1, FTCD, FUS, HOOK3, IGFBP2, IL4R, MAFF, MAPK11, MCL1, MIF, MMP9, MT2A, MYBL2, OLFML3, OSGIN1, TAGLN, TARS1, TNNI3, VEGFB, ZFP36

Column: 12967_2024_5426_MOESM1_ESM.xlsx-Sheet4-Unnamed_110
Genes (34): ACTC1, ADD2, ANKRA2, ATP2A2, CASP2, CAV1, CYP11B2, EGFR, EXOSC10, GFRA1, ITGA2, KCNIP2, MAGI2, ME1, NFX1, NR3C1, P2RX4, PCSK1N, PFKL, PFN2, PNPT1, RETN, RIT1, RPL6, SMC3, SOX9, SUCLA2, SUCLG2, SULT2B1, SUN2, TNFRSF1B, TROAP, UROD, VEGFA

Column: 12967_2024_5426_MOESM1_ESM.xlsx-Sheet4-Unnamed_111
Genes (34): ANXA4, BEST1, BMP2K, CCNF, CLDN16, COQ3, CPOX, CTH, DDIT4, DDT, DHX58, EEF2, FARP1, GATA1, GOT2, HBEGF, IDE, IL16, KLF4, KLF6, MAP2K3, MEF2A, MID1IP1, NBL1, PARP2, PCLO, RAC1, RAD52, RNASEH2A, SDC4, SOAT2, TENT4A, TOMM70, TRAF1
